Paper: PMC6052648
Source: Rummagene, which extracts columns of genes from supplementary tables. Genes are given as human symbols even where the study used another organism, and not in the table's order.

Column: main.nxml--Formulae_code
Caption: min to aid size reduction. Composition of different rutin-loaded nanospheres formulations is listed in **Table 1**  Composition, EE%, DL% and physico-chemical properties of rutin-loaded Eudragit S100 nanospheres (n = 3; data are expressed as the mean ± SD)F1F2F3F4F5F6F7F8F9
Genes (7): ATP5PF, F2, F3, F5, F7, F8, F9
